Paper: PMC1779605
Gene lists read by software from the paper's tables and supplementary files (Rummagene). Names were converted to human gene symbols, whatever the organism studied; row order is not kept.

Column: gb-2006-7-8-r72-S1.xls-FT_-_Protein-Gene_Symbol
Caption: additional data are available with the online version of this paper. Additional data file **1**  Additional data file 1All peptides and protein hits obtained in both LTQ-FT and LTQ-Orbitrap data  Click here for file
Genes (288): A2M, ACTA1, ACTG1, ACTN1, ACTN4, ACTR1A, ACTR2, ADH1A, ADK, AHSG, AKR1A1, AKR1C1, AKR1C2, ALAD, ALB, ALDH1A1, ALDH1A3, ALDOA, ANG, ANPEP, ANXA1, ANXA11, ANXA2, ANXA3, ANXA4, ANXA5, ANXA8, APCS, APOA1, APOA4, APOB, APOBEC3B, APRT, AQP5, ARF1, ARHGDIA, ARHGDIB, ARPC4, ART1, ASAH1, ASS1, ATIC, ATRN, AZGP1, AZU1, B2M, BKGD, BLVRB, C3, C4A, CAP1, CAPG, CAPN1, CAPN2, CAPZA1, CAPZB, CAT, CBR1, CD14, CDC42, CEACAM1, CFB, CFH, CFL1, CHI3L2, CLIC1, CLTC, CLU, COMT, COPA, COPE, CP, CST1, CST2, CST3, CST4, CSTB, CTSB, CTSD, CTSG, CTSZ, DAG1, DBI, DCD, DDT, DERA, DNAJC3, DNM2, DPYD, DSC2, DYNC1H1, EEF1A1, EEF1D, EIF4A1, EIF4H, EIF5A, EIF6, ELANE, EML2, ENO1, EPPK1, EZR, F3, F5, FABP5, FASN, FBP1, FGA, FGB, FLNB, FUT3, GANAB, GAPDH, GFUS, GLRX, GLUL, GNB1, GNB2, GOLM1, GPI, GPX1, GPX3, GSN, GSR, GSTA1, GSTP1, H2AC15, HEBP2, HNRNPA2B1, HP, HPRT1, HPX, HRNR, HSPA1A, HSPA1B, HSPA5, HSPA8, HSPB1, IDH1, IGLL1, IQGAP1, ITIH1, ITIH2, ITIH4, JCHAIN, KPNB1, LACRT, LAP3, LCN1, LCN2, LCP1, LDHA, LDHB, LFNG, LGALS3, LGALS3BP, LPO, LTF, LXN, LYZ, MDH1, MFGE8, MIF, MMP8, MMP9, MPI, MPO, MSLN, MTAP, MTHFD1, MUC16, MUC4, MVP, MYH14, MYH9, MYL6, NDRG2, NIT2, NME2, NPEPPS, NQO1, NUCB2, OPRPN, ORM1, OTUB1, PAFAH1B2, PAICS, PARK7, PCBP1, PDCD6IP, PDLIM1, PFN1, PGAM1, PGK1, PGLS, PGM1, PIGR, PIP, PKM, PLS1, PLTP, PPIC, PPP1R7, PRDX1, PRDX4, PRDX5, PRDX6, PROM1, PRPS1L1, PRR4, PRSS8, PRTN3, PSAP, PSMA2, PSMA3, PSMA5, PSMA6, PSMA7, PSMC6, PSMD1, PSME1, PSME2, PSMF1, PTPA, PTPRF, PTPRS, QSOX1, RAB11B, RAB2A, RAB8B, RBP1, RCN1, RNASE3, RPLP0, RPLP1, RPS27A, RPS3, RPS3A, RPSA, S100A11, S100A4, S100A6, S100A8, S100A9, S100P, SCGB1D1, SCGB2A1, SCO2, SCRN2, SELENBP1, SERPINA1, SERPINA3, SERPINB1, SERPINB2, SERPINB5, SERPINB6, SERPINC1, SERPINF1, SERPING1, SFN, SH3BGRL3, SNRPE, SOD2, SORD, ST3GAL6, TCN1, TCN2, TF, TGM2, THBS1, TKT, TLN1, TP53I3, TPI1, TTR, TUBA1C, TWF1, UBA1, UBA7, UPK1B, VCL, VIM, WDR1, YWHAB, YWHAE, YWHAH, YWHAQ, YWHAZ

Column: gb-2006-7-8-r72-S1.xls-Orbitrap_-_Protein-Gene_Symbol
Genes (346): A2M, ACP3, ACTG1, ACTN1, ACTN4, ACTR1A, ACTR2, ACTR3, ADH1C, ADK, ADSS2, AGL, AGT, AHCY, AHSG, AKR1A1, AKR1C1, AKR1C2, AKR7A2, ALB, ALDH1A1, ALDH1A3, ALDH1L1, ALDH3A1, ALDH9A1, ALDOA, AMBP, ANGPTL1, ANPEP, ANXA1, ANXA11, ANXA2, ANXA3, ANXA4, ANXA5, ANXA7, AP1B1, AP1M2, AP2A1, APOA2, APOB, APOH, APRT, ARF1, ARHGAP1, ARPC1B, ARPC2, ARPC4, ASAH1, ASS1, ATP5F1B, ATP6V1C1, ATRN, AZGP1, AZU1, B2M, B4GALT1, BKGD, BPI, C3, C4A, CA2, CALR, CALU, CAND1, CANT1, CAP1, CAPG, CAPN2, CAPNS1, CAPS, CAPZA1, CAPZA2, CAPZB, CBR1, CCT5, CD14, CDC37, CEACAM1, CFB, CFH, CHI3L2, CHID1, CLIC1, CLTC, CLU, CMPK1, CNDP2, COL6A1, COPA, COPB1, COPB2, COPG1, CORO1A, CP, CST1, CST3, CST4, CTSB, CTSD, CTSG, CYRIB, DCD, DDT, DIAPH1, DMBT1, DNAJC3, DNM2, DNPEP, DPP4, DPYD, DSP, DYNC1H1, ECHDC1, EEF1A1, EEF1D, EEF1G, EEF2, EIF3B, EIF4A1, ENO1, EPRS1, ERAP1, EZR, F5, FASN, FBP1, FGA, FGG, FLNA, FLNB, FN1, FTH1, FUCA1, GALNT5, GANAB, GAPDH, GART, GC, GCNT3, GDI2, GFUS, GGT6, GLG1, GLOD4, GLUL, GMDS, GNAI2, GNB2, GNPTG, GOLM1, GOT1, GPD1L, GPI, GRHPR, GSN, GSR, GSS, GSTP1, HNRNPD, HNRNPF, HP, HPX, HRNR, HSP90AA1, HSPA1A, HSPA4, HSPA8, HSPB1, HSPG2, HTRA1, HYOU1, IARS1, IDH1, IGF2R, IMPA1, INPP1, IQGAP1, ITGAM, ITIH1, ITIH2, ITIH4, KIF13B, KIF5B, KPNB1, KYNU, LACRT, LAP3, LCN1, LCN2, LCP1, LDHA, LDHB, LGALS3, LGALS3BP, LMAN1, LPO, LRG1, LSR, LTF, LXN, LYZ, MAN2A1, MANBA, MAPK3, MAT2B, MDH1, MFGE8, MMP9, MNDA, MPO, MSLN, MTHFD1, MUC16, MUC4, MUC5AC, MVP, MYH14, MYH9, MYL6, NAGLU, NANS, NAP1L4, NAPA, NDRG2, NEU1, NUCB1, NUCB2, OLA1, OPRPN, ORM1, PAFAH1B1, PAICS, PCBP1, PDCD6IP, PDIA6, PEBP4, PFN1, PGAM1, PGD, PGK1, PGLS, PIGR, PIP, PKM, PLG, PLIN3, PLS3, PLTP, PODXL, PPA1, PPIA, PPIC, PPP1R7, PPP2CA, PPT1, PRDX1, PRDX4, PRDX5, PRDX6, PROM1, PRR4, PSAP, PSMA1, PSMA4, PSMA6, PSMA7, PSMC3, PSMC5, PSMC6, PSMD11, PSMD13, PSMD2, PSMD5, PSME1, PSME2, PYGL, QSOX1, RAB1A, RACK1, RCN1, RNH1, RPLP0, RPS27A, RPS3, RUVBL2, S100A11, S100A4, S100A6, S100A8, S100A9, SCGB1D1, SCGB2A1, SDCBP, SDF4, SELENBP1, SERPINA1, SERPINA3, SERPINB1, SERPINB5, SERPINB6, SERPINC1, SERPINF1, SERPING1, SERPINI1, SFRP1, SH3GLB1, SHMT1, SLIT3, SORD, SPARCL1, SPTAN1, SSB, ST13, ST3GAL1, STEAP4, STK39, STOM, TAGLN2, TALDO1, TCN1, TF, TGM2, THBS1, TIMP1, TKT, TLN1, TPI1, TTR, TUBA1A, TUBA4A, TUBB, TUBB4B, TWF1, TXN, UBA1, UGGT1, UMPS, USP5, VCL, VCP, VIM, VPS4B, YWHAB, YWHAE, YWHAZ

Column: gb-2006-7-8-r72.nxml--Gene_symbol
Caption: Tool (Proxeon Biosystems, Odense, Denmark) and statistical analysis was done using the BiNGO tool [**2**]  Protease inhibitors identified in the tear fluidA2MAHSGAMBPANXA5C3C4ACSTBCST1CST2CST3CST4ITIH1ITIH2ITIH4LCN1LCN2LXNPSAPSERPINA1SERPINA3SERPINB1SERPINB2SERPINB5SERPINB6SERPINC1SERPINF1SERPING1SERPINI1SFNTHBS1TIMP1
Genes (31): A2M, AHSG, AMBP, ANXA5, C3, C4A, CST1, CST2, CST3, CST4, CSTB, ITIH1, ITIH2, ITIH4, LCN1, LCN2, LXN, PSAP, SERPINA1, SERPINA3, SERPINB1, SERPINB2, SERPINB5, SERPINB6, SERPINC1, SERPINF1, SERPING1, SERPINI1, SFN, THBS1, TIMP1
